Paper: PMC9288070
Gene lists read by software from the paper's tables and supplementary files (Rummagene). Names were converted to human gene symbols, whatever the organism studied; row order is not kept.

Column: 12931_2022_2110_MOESM1_ESM.docx-0-Gene_symbol
Caption: TCGA database by using the R package “TCGAbiolinks”. The two independent validation cohorts, including GSE3**1**  Additional file 1. Additional figures
Genes (296): DMAP1, CENPI, USP2, ATM, SESN2, RBL2, CDK5, GMNN, FOXK2, ATRAID, FOXM1, CEND1, RAD54L, RAD21, UBE2N, CUEDC2, DPYD, CSNK2A1, ADD1, HCFC1, INCENP, SFN, LATS1, CDK10, RECQL5, CDK4, BRD2, PPP1CA, PHB1, TP73, CIRBP, BUB1B, CCNF, PRIM2, ANAPC11, CLASP2, VRK3, PPP2R2A, POLG, LMNA, CDK12, CDIP1, CDC25A, RRM1, VCP, BRCC3, TOP2A, SMC3, CHFR, MUTYH, H2AX, TPX2, UBE2C, ORC6, ANP32A, TP53, DDB2, PHLDA3, CDKN2C, NPM1, RCC2, ALKBH7, ENSA, LIG4, STAG2, CCND2, MLH1, OTUB1, ATRIP, APEX1, DCLRE1C, PKMYT1, MIS18A, NEK7, RAD23A, PPP2R1A, NHEJ1, SMC2, DTX3L, CDK1, ZC3HC1, ORC2, AURKA, CDC6, ANAPC10, FANCB, TFAP2C, YWHAZ, HIPK2, RB1, PPP2CA, RAD50, TRIB2, FANCD2, SLK, BORA, MAD2L1, CDC23, CABIN1, PWWP3A, MCM2, CDC27, CHEK2, MSH6, ARPP19, RIF1, PTPRA, UBE2B, MASTL, MGMT, APTX, PNKP, CDC20, PCM1, PLK2, PAXX, MCM3, NUMA1, PIN1, RAD17, CCAR2, CDC37, TERF2, PCNA, RBBP8, DDB1, BUB3, S100A6, COPS5, CDC7, TIGAR, TMPO, PRKDC, RCC1, UIMC1, VRK1, CDK16, RBMX, USP4, RAD18, TOP1, TACC3, CCNH, MEX3C, PLK1, H3C1, CCND1, ERCC6L, MKI67, TP63, VIM, BRCA2, CDC45, ATR, TTK, ERCC1, SMARCA4, XRCC6, WEE1, DDX3X, CDKN2A, RNF2, JUNB, FOS, XPC, SKP2, YWHAH, CDC25B, CENPT, TLK1, CDK8, PPP5C, YWHAE, E2F1, YY1, SMARCAL1, CDT1, USP10, BRSK2, SMC4, GADD45A, CDC73, RAD23B, CDKN1C, MSH2, CDKN1B, CENPE, RECQL, ORC1, XPA, NUDT1, CDKN1A, HELQ, TRIM29, CLSPN, CCNA2, CDK9, TOPBP1, NTMT1, CDCA2, ACD, MCPH1, PLK3, CCND3, MDM2, TDP1, UBE2A, MAPRE1, ERCC3, CEP55, RCHY1, PBK, POLH, CCP110, DDIT4, AURKB, CENPF, CDK2, CCNE1, GSTP1, TYMS, HJURP, RPA1, PPM1D, NAA10, UVRAG, ERCC2, CENPA, PARG, PTPA, WRN, POLR2A, CCNB1, NBN, UBE2S, WWOX, KIF11, PRIM1, SPART, TPT1, TRRAP, TRIM28, BRCA1, BLM, CDK6, TP53BP1, RAD9A, EAPP, XRCC1, SMG1, YWHAQ, LATS2, KAT5, CCNE2, ERCC4, DCTN1, WAPL, FANCA, CDC16, XRCC5, CDK11B, CSNK1A1, PTPN12, RAD51, CIP2A, CAD, HUS1, TERF2IP, CDC25C, UBE2T, MCM7, TFCP2, AURKC, BABAM1, MCM4, BRIP1, RECQL4, USP1, BRSK1, CDK7, NCAPD3, SMC1A, FEN1, ANAPC1, BABAM2, CHEK1, CKAP5, FOSB, SMARCA5, RPA2, ANAPC2, PTTG1, DYRK2, YWHAG, YWHAB, MRE11

Column: 12931_2022_2110_MOESM1_ESM.docx-0-Ensemble_ID
Caption: TCGA database by using the R package “TCGAbiolinks”. The two independent validation cohorts, including GSE3**1**  Additional file 1. Additional figures
Genes (293): ATRAID, STAG2, CHFR, ANAPC1, CCNE2, SESN2, PLK1, TDP1, ANAPC2, COPS5, RCC2, UBE2T, RECQL4, RRM1, CCNE1, DMAP1, CCND1, YWHAE, CDK11B, DDB2, SMC3, CDK12, USP10, NPM1, BRSK2, MKI67, XRCC1, E2F1, PTPRA, ZC3HC1, CSNK2A1, CCNF, PCNA, SMC2, PPP2R2A, TOP1, RBMX, H2AX, YWHAB, CDC7, ANAPC11, MEX3C, HCFC1, CHEK1, PIN1, NUDT1, FEN1, TP63, FOS, INCENP, BRD2, SMARCA4, SMARCAL1, USP4, CDC16, RIF1, CDC45, DPYD, GSTP1, RECQL5, RAD51, FANCD2, RAD50, USP1, ATR, MCM4, CDC20, AURKB, CDK2, USP2, MLH1, RAD9A, RAD18, CENPA, CUEDC2, PRIM2, TPT1, MCM3, FOXK2, ALKBH7, MCM7, PAXX, VCP, WEE1, JUNB, TRIM29, ORC6, MAD2L1, CCND2, CAD, TPX2, SPART, APTX, SMARCA5, BABAM1, EAPP, CDC25A, DDX3X, CCAR2, TACC3, CCNB1, CDT1, MRE11, LMNA, CDKN1A, RECQL, TOPBP1, CDC23, CDKN2C, AURKC, CENPE, DDB1, PHLDA3, RPA2, ENSA, MSH6, DCTN1, DYRK2, YY1, PLK2, HELQ, ANP32A, POLH, TOP2A, ERCC6L, PPP5C, HUS1, GMNN, PPP1CA, CDK7, BRSK1, UBE2N, CHEK2, KIF11, CDK9, MCPH1, YWHAQ, CDKN1B, CABIN1, NEK7, BABAM2, MDM2, CDK6, LATS2, XPA, XRCC5, XRCC6, FOXM1, OTUB1, RAD23A, NHEJ1, CEND1, RAD54L, ERCC3, SMC1A, ERCC1, NCAPD3, LIG4, CDC73, CDKN2A, RCC1, TYMS, YWHAG, PPM1D, MSH2, TP53BP1, WRN, PTPN12, UBE2S, NUMA1, TRIB2, YWHAH, ARPP19, BORA, TRRAP, DDIT4, CLSPN, RCHY1, PTTG1, CENPF, NTMT1, CENPT, CDC37, CLASP2, UBE2B, RBBP8, CCND3, CDC25C, PCM1, ACD, FANCB, RB1, ERCC2, BLM, PRIM1, CIP2A, CDKN1C, PNKP, TP73, WWOX, CENPI, ATM, SFN, XPC, FANCA, CDCA2, CEP55, CDK5, PRKDC, NBN, MAPRE1, BRIP1, CDK10, CDIP1, UBE2C, TERF2IP, FOSB, ERCC4, RAD21, PARG, VRK3, TIGAR, PLK3, RPA1, LATS1, DCLRE1C, BUB1B, CDC6, MIS18A, CDC25B, PWWP3A, SKP2, SLK, ATRIP, CCNH, CKAP5, MCM2, CDK4, PHB1, TP53, TMPO, CDC27, CIRBP, CDK16, KAT5, SMC4, HJURP, CSNK1A1, POLR2A, UVRAG, CDK1, MUTYH, NAA10, DTX3L, PTPA, PPP2CA, WAPL, ORC2, APEX1, AURKA, TLK1, CDK8, S100A6, RBL2, BUB3, H3C1, UBE2A, MGMT, RAD17, TFCP2, BRCA1, TRIM28, TERF2, PBK, POLG, GADD45A, HIPK2, RAD23B, MASTL, BRCC3, RNF2, TTK, CCNA2, ORC1, PPP2R1A, ANAPC10, SMG1, BRCA2, ADD1, VRK1, UIMC1, PKMYT1, VIM

Column: 12931_2022_2110_MOESM1_ESM.docx-1-Gene_symbol; 12931_2022_2110_MOESM1_ESM.docx-1-Ensemble_ID
Caption: TCGA database by using the R package “TCGAbiolinks”. The two independent validation cohorts, including GSE3**1**  Additional file 1. Additional figures
Genes (27): TNFSF4, NRP1, TNFSF9, LGALS9, IDO1, CTLA4, CD274, CD80, ICOS, CD86, VTCN1, HAVCR2, TNFSF15, TNFRSF25, CD200R1, LAIR1, CD276, PDCD1, CD44, TIGIT, CD200, TNFRSF14, CD27, CD28, TNFRSF18, TNFRSF9, TNFRSF4
